Source: Rummagene, which extracts columns of genes from supplementary tables. Genes are given as human symbols even where the study used another organism, and not in the table's order.

Genes (5): IL13, IL10, TJP1, OCLN, IL18
Column: v1.xml-Table_8-Parameters

Paper: PMC13653460
